Paper: PMC11130306
Source: Rummagene, which extracts columns of genes from supplementary tables. Genes are given as human symbols even where the study used another organism, and not in the table's order.

Column: 41416_2024_2664_MOESM3_ESM.xlsx-Sheet1-gene
Genes (30): ABCB1, ABCG2, CBS, CCND1, CDS2, COL3A1, CPEB2, DCP2, DHFR, DLL1, GGH, GRP, HDAC4, HIPK3, HSH2D, KAT6A, KLF12, MTHFD1, MTHFR, MTR, MTRR, NOS3, RASSF8, SHMT1, SLC46A1, SLC4A4, SLCO1B1, TUG1, TYMS, ZNRF3

Column: 41416_2024_2664_MOESM4_ESM.docx-5-Gene
Genes (17): ABCB1, CDK9, CYP3A4, DHFR, ENG, FPGS, HLA-E, HLA-G, IMPDH1, MSH3, NOS3, SLC28A3, SLC29A1, SOD2, TLR4, TPMT, XPO5

Column: 41416_2024_2664_MOESM4_ESM.docx-9-Gene
Genes (6): ANKRD34B, DHFR, FAM151B, MSH3, SPZ1, ZFYVE16

Column: 41416_2024_2664_MOESM4_ESM.docx-10-Gene
Genes (7): ANKRD34B, DHFR, FAM151B, GAPDH, MSH3, SPZ1, ZFYVE16
